Gene lists read by software from the paper's tables and supplementary files (Rummagene). Names were converted to human gene symbols, whatever the organism studied; row order is not kept.

Genes (35): KLF12, KDM4B, GATD1, EEF2K, AKAP13, COX18, SMPD1, IMPA2, CHRNA5, FREM1, TSPAN4, OSBPL10, GREB1, SHC3, SLC1A2, CDK12, SLC6A4, SLC6A11, PCOLCE2, TMX4, PMF1, WDR18, HOMER2, CDT1, ZBTB33, FLOT1, APP, ZFX, PRKCE, ENTPD7, ZNF786, HTR3B, SKIC2, TRAF5, ABCC4
Column: v1.xml-Table_2-Gene

Genes (14): SHC1, PRKD1, GNAQ, JUN, PRKCE, HMOX1, STAT3, ALDH3B1, EGFR, PAK1, ALDH1B1, ADCY1, MRAS, ALDH3A2
Column: v1.xml-Table_4-Molecules

Paper: PMC3336023
